Paper: PMC9141290
Source: Rummagene, which extracts columns of genes from supplementary tables. Genes are given as human symbols even where the study used another organism, and not in the table's order.

Column: ijerph-19-06030.nxml--SNP
Caption: were genotyped in duplicate, using TaqMan Pre-De-signed SNP Genotyping Assays, which are given in **Table 3**  SNP genotyping assays used in the studyFTOFABP2LEPLEPRMC4R
Genes (5): MC4R, FABP2, LEP, FTO, LEPR
